Paper: PMC13000489
Gene lists read by software from the paper's tables and supplementary files (Rummagene). Names were converted to human gene symbols, whatever the organism studied; row order is not kept.

Column: mmc1.xlsx-Table_S3-Table_S3_LC_related_genes_screened_by_MR
Genes (997): ABAT ABCB9 ABCC4 ABCD2 ABHD18 ABO ACAA1 ACAD10 ACD ACOT1 ACOT2 ACP1 ACYP2 ADAM10 ADAMTS13 ADAR ADGRB1 ADISSP ADM ADPRH AGA AGAP6 AGPAT5 AKR7A2 AKT1 ALDH1A1 ALDH5A1 ALDH8A1 ALKBH1 ALKBH3 ALMS1 ALOX15 ALOX5 ALOX5AP ALPL AMH ANGPT1 ANKRD12 ANKRD34B ANTXR2 ANXA11 ANXA9 AOAH AP1B1 AP1G2 APBB1IP APP ARF4 ARFGAP3 ARFIP1 ARG1 ARHGAP19 ARL14EP ARL4C ARL6IP4 ARL6IP5 ARRB2 ASAP1 ASAP3 ASB13 ASF1A ASL ASNS ASXL1 ATAD5 ATG101 ATG4B ATP13A1 ATP1B2 ATP2C2 ATP5F1D ATP5IF1 ATP5MC1 ATP5MK ATP5PO ATP6V0E2 ATRAID ATXN10 B3GALNT1 B3GAT1 B3GAT2 B3GLCT B4GALT3 B4GALT6 B4GALT7 BACH2 BAIAP2 BANK1 BAZ1A BBX BCAR1 BCL9 BEST4 BICRA BIRC3 BKGD BLOC1S5 BMPR2 BRD3 BRD3OS BTN2A1 BTN3A1 BTRC C18orf54 C19orf53 C1QTNF6 C1orf115 C21orf58 C6orf163 C7orf25 C8orf58 C9orf78 CA13 CACFD1 CACNA2D3 CACNB3 CALCOCO2 CAMTA2 CAPN15 CAPN8 CARD19 CAST CASZ1 CAVIN3 CBX6 CCDC126 CCDC171 CCDC88B CCDC9 CCHCR1 CCNT2 CCR4 CCT5 CCT6B CD14 CD164 CD164L2 CD207 CD209 CD300A CD48 CD53 CD59 CD84 CDC26 CDC42 CDC42EP1 CDC50A CDC7 CDH13 CDK12 CDK13 CDKN1B CDR2 CELA1 CELSR2 CENPC CEP192 CEP63 CEP97 CFAP70 CFDP1 CFL1 CGGBP1 CHGB CHMP4B CHN2 CLDN7 CLDND2 CLEC17A CLEC2D CLEC3B CLEC4G CLEC9A CLN3 CLN5 CLNS1A CLTCL1 CNOT6 CNPY2 CNTNAP2 COG1 COL5A3 COL6A3 COPG2 COPS6 CORO2A CPEB2 CPEB4 CPED1 CPM CPNE5 CPSF1 CPT2 CRAT CRIPT CRLF3 CROT CRPPA CSNK1D CSNK2B CSTF3 CTBP1 CTNNA2 CTSA CTSS CUL5 CXCL16 CYB5R2 CYBRD1 CYP2S1 CYP4F3 CYSTM1 CYTH2 DCAF12 DCK DDAH2 DDX24 DDX31 DEFA3 DENND2D DENND5B DGCR8 DGKQ DHDH DHFR DHRS7 DHX32 DHX38 DIPK1A DIPK1B DLK1 DMPK DMWD DMXL2 DNAI2 DNAJC9 DNASE1 DNASE2 DNM3 DOCK7 DOCK8 DPEP2 DPYD DPYSL4 DRAM2 DRC4 DSE DSP DTWD2 DUS2 DUSP2 DXO E2F4 ECD ECRG4 EDEM2 EEPD1 EFCAB12 EFCAB13 EFHD1 EFNA5 EGLN3 EHD4 EIF2B4 EIF4EBP2 EIF5 EIF6 ELAC2 ELMO3 ELOA EMC9 ENC1 ENDOG ENOSF1 ENPP2 ERCC1 ERV3-1 ESR2 ESYT2 ETFRF1 EVI2A EXT2 FADS1 FADS2 FAHD1 FAM149B1 FAM171A1 FAM177B FAM193B FAM234A FAM234B FAM81A FAM89A FARSA FBXL17 FBXO2 FBXO25 FBXO44 FCGR2B FCHO2 FCMR FCN1 FDX1 FER FGD3 FGFBP2 FGFR2 FHIT FHL3 FOLR3 FOXJ3 FOXN2 FOXRED2 FRAT2 FSCN1 FTCD FUCA1 G0S2 GADD45A GALE GALNT12 GASK1B GBGT1 GCA GCDH GFM2 GGCX GINS3 GLB1 GLMP GLOD4 GMPR2 GNA12 GNB3 GNG11 GNG7 GPATCH1 GPNMB GPR135 GPR180 GRAMD4 GRAP GRM2 GRN GRWD1 GSDMD GSPT1 GSR GSTM1 GSTM2 GSTM5 GTF3A GTPBP10 GYG1 H3-3A H3-5 HACD1 HAX1 HCFC1R1 HCLS1 HDDC2 HEATR1 HEATR3 HEATR9 HEBP1 HELLS HES4 HIF1AN HINFP HINT1 HIVEP1 HIVEP3 HK2 HLA-DRB5 HMGN4 HMGXB4 HOOK1 HP HSD17B11 HSD17B13 HSD17B14 HSF2 HSPBAP1 HTRA1 IBTK ICAM2 IDUA IFI27L1 IFITM3 IFNL1 IFRD1 IFT57 IGSF11 IL12RB2 IL24 IL7R IMP3 INTS15 INTS4 IRAK1BP1 ISOC2 ITGAV ITIH2 ITPA ITPKB IVNS1ABP JARID2 JKAMP JMJD4 JSRP1 KATNAL1 KCNG2 KCTD7 KIF13A KIF13B KIF20B KIF5B KIFAP3 KIR2DS4 KIR3DL2 KLF11 KLHL17 KLHL2 KLHL7 KLHL8 KLRG1 KMT5A KRT74 L3HYPDH L3MBTL3 LAMP5 LARP1B LCAT LGALS8 LGALS9 LGALS9C LGSN LIAS LILRA2 LIN7A LINGO4 LNPK LPCAT2 LPCAT3 LRFN1 LRR1 LRRC23 LRRC25 LRRC46 LRRC8D LRRCC1 LRRFIP1 LRRK1 LSM4 LUC7L LYAR LYRM7 LYSMD1 LYVE1 M6PR MAD2L2 MAF1 MAN1A1 MAN2A2 MAN2B1 MANEA MAP2K5 MAP3K2 MAP3K6 MAP3K8 MAP7 MAPKAPK3 MARK4 MBLAC1 MBNL1 MCM3AP MCM6 MCOLN2 MCTP1 MDFIC MED16 MED21 MED22 MED23 MED29 MED31 MED4 MEOX1 MESP1 METAP2 METTL13 METTL14 METTL18 METTL25 MGAT2 MICA MICU2 MINDY1 MIS18BP1 MLKL MMP9 MMUT MPHOSPH9 MPP7 MPST MROH6 MRPL19 MRPL32 MRPL39 MRPL42 MRPS16 MRPS9 MSRB2 MT1F MTAP MTMR3 MTNAP1 MTRR MTX3 MXRA7 MYLK4 MYO1E MYO7B MYOM2 N4BP1 NAGLU NAPRT NARS1 NATD1 NBR1 NCALD NCK1 NDRG3 NDUFA13 NDUFA6 NECTIN3 NEK11 NEK3 NF1 NFE2 NFIB NFIC NHERF4 NIBAN1 NIP7 NIPA2 NIPSNAP1 NKG7 NLRC3 NLRP1 NLRP2 NMD3 NME8 NMI NOC3L NOCT NOP58 NPAS2 NPTXR NR1H3 NRROS NSUN4 NT5E NT5M NTN5 NTNG1 NTPCR NUAK1 NUDT13 NUDT6 NUFIP2 NUMA1 NUP42 NUTM2A OAS2 OASL OCEL1 ODF2 OGFOD1 OSTM1 OTUD3 OXR1 PAAF1 PACC1 PACRGL PAFAH1B2 PAN3 PANK1 PAQR8 PARD3B PARD6A PARG PARP1 PASK PAX8 PBXIP1 PCCB PCGF3 PCK2 PCSK4 PCSK7 PDCD6IP PDE4A PDE9A PDF PDIA5 PDP1 PEAK3 PEPD PEX11A PEX6 PFDN1 PHKB PHLPP1 PIAS4 PIGP PIGZ PIK3C3 PIM3 PIP5KL1 PISD PJA2 PKIB PKN3 PLAAT2 PLCL1 PLEK PLEKHA4 PLEKHM2 PLIN2 PLOD2 PLXND1 PNMA8A POFUT2 POLA2 POLR2D POLR2E POMT2 POR PPARGC1A PPFIA1 PPFIA4 PPHLN1 PPP1CB PPP2R1A PPP2R2B PPP2R2D PPP2R3A PRB3 PRCP PRKAB2 PRKG1 PRMT7 PRNP PROC PROCR PROS1 PRPF31 PRPF4 PRPF40A PRPSAP2 PRUNE2 PSD4 PSMA2 PSMB9 PSMC3 PSTPIP2 PTGES PTGR3 PTP4A3 PTPN18 PTPN22 PTPRB PVALB PWP1 PXDC1 QRICH2 QRSL1 RAB11FIP4 RAB27B RAB3GAP1 RAB40C RAB5A RABEP1 RABEPK RALBP1 RALGPS1 RBM43 RBM6 RBPJ RBPMS RBSN REEP6 REPS1 RESF1 RETREG1 RFFL RFPL4A RGL1 RGS5 RHOU RIF1 RIN1 RIPK1 RIPOR1 RNASET2 RNF112 RNF114 RNF13 RNF130 RNF146 RNF166 RNF168 RNF220 RNGTT RNPEP ROR2 RPS16 RPS6KA2 RPS6KL1 RPS8 RPUSD3 RRAGD RRP12 RRP15 RSF1 RTN4IP1 RUNDC3A RUSC2 RUVBL2 RXFP2 S100A8 S100A9 S1PR4 SALL4 SAMD3 SAMD4B SAMSN1 SAR1B SAT2 SAYSD1 SCGB3A1 SCIMP SCRN1 SCRT2 SDCBP2 SEC14L5 SEC23B SEC31B SENP6 SENP7 SERPINB10 SERPINB8 SETD4 SETMAR SF3B2 SGF29 SGSM1 SH3GLB2 SH3RF1 SHMT1 SHPK SHROOM1 SIDT2 SIRAL2 SKAP1 SLC15A3 SLC25A13 SLC25A34 SLC2A8 SLC35A4 SLC35E3 SLC35F3 SLC38A1 SLC45A4 SLC5A6 SLC7A11 SLFN11 SLFN13 SMAP1 SMIM8 SMPD4 SMPDL3A SMU1 SNAPIN SNRPD2 SNUPN SNX10 SNX7 SOFU1 SOS1 SOX8 SP1 SP140L SPAG7 SPATA2L SPATC1L SPCS3 SPEF2 SPIDR SPNS1 SPP1 SPSB2 SRGAP2C SRGN SRP19 SRR SSR3 ST14 ST3GAL1 ST3GAL4 ST6GALNAC6 STAM STAM2 STAT2 STIM2 STMN3 STX16 SUCLA2 SULF2 SULT1A2 SULT2B1 SUMO3 SUN1 SUPV3L1 SURF6 SVBP SYNGR1 TADA3 TAF1A TAF1D TAFA1 TAGAP TAGLN TAGLN2 TAMM41 TANC2 TANGO6 TBC1D12 TBC1D7 TBPL1 TCEA2 TCEA3 TCF19 TCL1A TCN2 TEFM TFB2M TFRC TGM1 TGM3 TIMM10 TIMP2 TLE4 TM2D2 TMC6 TMEM101 TMEM135 TMEM141 TMEM150A TMEM163 TMEM179B TMEM223 TMEM243 TMEM63C TMOD2 TMPRSS9 TMTC1 TNFAIP6 TNFSF14 TNFSF4 TNPO3 TNXB TOP6BL TPBG TPCN2 TPD52L1 TPPP TPPP3 TPST1 TRAF3IP3 TRANK1 TRAPPC2L TRIB3 TRIM22 TRIM24 TRIM27 TRIM65 TRIM7 TRIP10 TRMT61B TRPV5 TSHZ1 TSPAN18 TSPAN2 TSPAN5 TSPOAP1 TSSK6 TTC13 TTC27 TTLL3 TTLL5 TUB TUBB2A TUFM TYMS UACA UAP1 UBAP1 UBAP2L UBASH3A UBASH3B UBE2H UBE2Z UBE4A UBR2 UGT2B11 ULK4 UNC5CL UQCC1 UROD USP1 USP14 USP53 USP6 USP8 UTP14C UTP18 UVSSA VAPA VASH1 VAV3 VCAN VCF1 VKORC1L1 VPS13C VPS33B VTI1B VWA7 VWA8 VWDE WAPL WDFY4 WDR48 WDR97 WDSUB1 WNK2 WNT5B WRAP73 WSB1 WSB2 WWOX WWP2 XBP1 YIPF3 YJEFN3 YTHDC2 YWHAH YWHAQ ZBTB38 ZBTB40 ZBTB43 ZC2HC1A ZDHHC18 ZFP30 ZFP69 ZFPM1 ZGPAT ZNF101 ZNF107 ZNF138 ZNF175 ZNF211 ZNF212 ZNF256 ZNF276 ZNF429 ZNF486 ZNF493 ZNF514 ZNF519 ZNF529 ZNF613 ZNF622 ZNF66 ZNF701 ZNF74 ZNF790 ZNF805 ZNF835 ZNF85 ZNF875 ZNG1A ZNHIT6 ZP3 ZYX
